Source: Rummagene, which extracts columns of genes from supplementary tables. Genes are given as human symbols even where the study used another organism, and not in the table's order.

Genes (925): AAGAB AAK1 AAMDC AAMP AASDHPPT ABCF2 ACADM ACADSB ACSL3 ACTC1 ACTR2 ADAR AFG3L2 AGFG1 AHCTF1 AK6 ALDH18A1 ALDH1A2 ALDH1B1 ALDH2 ALDH9A1 ALG1 ALG13 ALMS1 ANK2 ANK3 ANKRD17 ANXA5 AP2A2 AP2S1 AP3B1 AP3D1 AP3M1 AP3S1 AQR ARCN1 ARF4 ARFGAP1 ARFGAP2 ARFGAP3 ARFIP1 ARFIP2 ARHGDIA ARL2 ARPC1B ASCC1 ASCC2 ASCC3 ATE1 ATG2B ATP1A1 ATP5F1B ATP5MG ATP5PD ATXN10 ATXN2 AURKB BABAM1 BAG3 BAIAP2L1 BCAS3 BICD2 BLTP3B BOLA2 BOP1 BPNT1 BRAP BRD4 BRSK2 BSG BTAF1 BTF3 BTF3L4 BZW2 C17orf75 C1orf198 C8orf33 CA2 CACYBP CALCOCO2 CAMK2D CAMSAP1 CANX CASK CC2D1A CCAR1 CCDC124 CCDC25 CCDC43 CCDC50 CCDC6 CCDC85C CCDC97 CCNB1 CCT8 CDC123 CDC20 CDK1 CDK2 CDK4 CDK9 CDV3 CENPH CEP41 CEP55 CEP85 CEP97 CFAP298 CFAP36 CFL1 CHAF1B CHCHD3 CHEK1 CHMP2B CHMP4B CHORDC1 CHRAC1 CHTF18 CHTOP CIAO1 CIAPIN1 CIP2A CISD1 CLINT1 CLMN CLNS1A CLPX CNBP CNN2 CNN3 CNOT2 CNP COMMD8 COMT COPG1 COPRS COPS3 COPS4 COPS7A COPS8 COPZ1 CORO7 COXFA4 CPNE3 CPSF3 CPVL CRK CRKL CSDE1 CSK CSNK1E CSRP2 CTBP1 CTIF CTNNA1 CTNND1 CTTN CUEDC2 CUL3 CUX1 CWC27 CYCS CYLD CZIB DBNL DCAF7 DDX20 DDX3X DDX54 DENR DFFA DHX30 DHX8 DIABLO DIAPH1 DIAPH2 DIAPH3 DICER1 DIMT1 DIS3L DKC1 DLAT DLD DLG1 DNAAF10 DNAAF2 DNAJA1 DNAJA2 DNAJB1 DNAJB6 DNAJC9 DPY30 DPYSL4 DPYSL5 DR1 DRG1 DSG2 DSP DUSP12 DUSP3 DUT DYNC1I2 E2F4 EBP ECD ECHDC1 ECPAS EDF1 EEF2 EFL1 EHD1 EIF2A EIF2AK2 EIF2B2 EIF2B5 EIF2S3 EIF3A EIF3F EIF3G EIF3H EIF3I EIF3K EIF4A1 EIF4A2 EIF4B EIF4E2 EIF4ENIF1 EIF4G1 EIF4G3 EIF5 EIF5A ELAC2 ELOB ELOC EMC2 ENSA ENTR1 EPS15 EPS15L1 EPS8 ERC1 ERCC2 ERCC6L ESS2 EXOC4 EXOSC1 EXOSC3 EXOSC8 EZH2 FAM107B FAM133B FANCI FASTKD4 FBXO30 FHL3 FHOD1 FKBP4 FKBP5 FKBP8 FLAD1 FLYWCH2 FNBP1L FUBP3 FUOM FUS FXR1 GAB1 GARS1 GART GCFC2 GFPT1 GGA1 GGA3 GID8 GIGYF2 GIPC1 GKAP1 GLMN GLO1 GMDS GMPPB GNAI3 GNB1 GNE GNL3 GOLGA4 GOLPH3L GPATCH4 GPHN GPN3 GSK3A GSTO1 GTF3C3 H1-0 H1-10 H1-4 H2AZ2 HABP4 HAUS4 HAUS6 HAUS7 HBS1L HDAC6 HDGFL2 HDLBP HEATR3 HECTD1 HELLS HGH1 HGS HIP1 HK2 HLCS HM13 HNRNPA0 HNRNPH3 HNRNPLL HP1BP3 HPF1 HSD17B4 HSDL1 HSP90AB1 HSP90B1 HSPA14 HSPA1B HSPA4L HSPA5 HYPK IDH3A IDH3B IFT27 IFT74 ILF2 IMP3 IMPA1 INF2 INPP5F INTS14 IST1 ITCH JMJD1C JPT1 JPT2 KATNA1 KCTD5 KDM5C KHNYN KIF1B KIF21A KTN1 LANCL2 LARP1B LARP4 LASP1 LENG9 LIG1 LIMD1 LIN28B LPCAT1 LPP LRPPRC LRRC40 LSM14A LSM2 LSM3 LSM4 LSM8 LYPLA2 LYPLAL1 LZIC MAD2L1 MAGED1 MAP2K2 MAP3K7 MAP4K4 MAP4K5 MARCKSL1 MASTL MAT2A MAZ MBNL2 MCTS1 MEPCE METAP2 METTL14 MEX3A MFAP1 MGST3 MICOS13 MID1 MIF MIOS MIS18A MKRN2 MOB2 MOB3A MPP1 MRPL11 MRPL14 MRPL19 MRPS16 MRPS17 MRPS18B MRPS21 MRPS22 MRPS25 MRPS35 MRPS5 MRPS7 MSANTD2 MSI2 MSTO1 MT-CO2 MTCH1 MTCH2 MTHFD2 MTMR14 MTMR6 MTMR9 MTPN N4BP1 NAA10 NAA30 NAA50 NACA NANP NCAPD2 NCBP1 NCDN NCK1 NCK2 NDUFA10 NDUFA13 NDUFA8 NDUFS2 NDUFS8 NDUFV1 NECAP2 NEDD8 NEK4 NFATC1 NFATC3 NFKB1 NFKBIE NHLRC2 NHP2 NKRF NMD3 NME1 NME2 NMT1 NOAZFP NOL11 NOP14 NOP9 NOPCHAP1 NOSIP NPLOC4 NRBF2 NRBP1 NSFL1C NT5C2 NTMT1 NTPCR NUBP2 NUDC NUDCD2 NUDT11 NUDT2 NUDT5 NUMBL NUP133 NUP188 NUP37 NUP93 NUP98 OAT OCRL OGT OIP5 OSBPL9 OSTF1 OTUD5 OXA1L PA2G4 PABPC1 PABPC4 PACSIN2 PAF1 PAICS PAIP1 PAK2 PAK4 PALLD PARG PARK7 PATJ PATL1 PAWR PCBP1 PCBP2 PCM1 PCMT1 PDCD11 PDCD2 PDCD2L PDCD5 PDCD6IP PDCL PDCL3 PDIA3 PDLIM1 PDLIM3 PDLIM4 PDLIM5 PDLIM7 PEA15 PEBP1 PELO PEX19 PFDN1 PFDN2 PFDN5 PFN1 PGM3 PHAF1 PHGDH PHKG2 PICALM PIH1D1 PIK3AP1 PIK3C2A PIK3C2B PIK3R4 PJA2 PLAA PLEKHA1 PLK1 PLOD2 PLS1 PLS3 PMPCB PNN POLDIP3 POLE POLR2A POLR2B POLR2C POLR2E POLR2H POLR3A PPAT PPIB PPID PPIE PPIP5K2 PPM1F PPP1CB PPP1R12B PPP1R13B PPP1R18 PPP1R2B PPP1R9A PPP2R1A PPP2R2A PPP5C PPP6C PPP6R2 PRCC PRDX1 PRDX2 PREB PRKAA2 PRKCD PRKCI PRMT3 PRPF38A PRPF40A PRPSAP1 PRRC2B PRRC2C PRUNE1 PSMB2 PSMB6 PSMC3 PSMC6 PSMD12 PSMD13 PSMD2 PSMD4 PSMD7 PSMD9 PSMG1 PTAR1 PTBP1 PTDSS1 PTK2 PTPN1 PTPN23 PTRH2 PUM1 PXN PYM1 QSOX2 R3HCC1L R3HDM1 RAB11FIP5 RAB13 RAB18 RAB5C RANBP1 RBM15 RBMS1 RBX1 RC3H2 RELA RFC3 RHEB RHOG RIPK1 RIPK2 RNF10 RNF114 RNF135 RNF138 RNF214 RNPS1 RO60 RPAP1 RPL10 RPL11 RPL13 RPL13A RPL17 RPL19 RPL21 RPL22 RPL22L1 RPL23 RPL23A RPL26 RPL27A RPL28 RPL29 RPL3 RPL31 RPL36A RPL37A RPL38 RPL7L1 RPL8 RPS10 RPS14 RPS15 RPS15A RPS19 RPS2 RPS21 RPS23 RPS25 RPS26 RPS27 RPS27A RPS28 RPS3 RPS3A RPS5 RPS6 RPS6KA1 RPS7 RPTOR RRM1 RRP1 RRP9 RRS1 RSU1 RTF1 S100A11 SAMD4B SAP18 SARS2 SART1 SCAMP3 SCD SCYL1 SCYL3 SDCBP SDHA SDHB SEC22B SEC23IP SEC61A1 SEC61B SEH1L SEPTIN9 SERBP1 SETD7 SF3A1 SF3A2 SFXN1 SFXN2 SH3BGRL2 SH3D19 SH3GL1 SH3GL3 SH3PXD2B SH3RF1 SIN3B SIPA1L3 SIRT1 SIRT2 SKA1 SKA3 SKP1 SLC16A1 SLC25A10 SLC25A24 SLC4A7 SLC7A5 SLIRP SMAP1 SMAP2 SMARCA4 SMCHD1 SMG5 SMG7 SMG8 SMG9 SNAP29 SNCA SNRNP40 SNRPB2 SNRPC SNTB2 SNX24 SNX3 SNX5 SNX9 SORBS1 SPAG7 SPART SPATA2 SPCS2 SPNS1 SPTLC1 SQSTM1 SRGAP2 SRP19 SRP68 SRP72 SRP9 SRPRA SRRM1 SRRT SRSF2 SRSF3 SSR1 SSR4 STAM STAMBP STAT1 STAT3 STAU1 STEEP1 STIM1 STK10 STK3 STK38 STK4 STMN1 STOML2 STRN STUB1 SUGT1 SUPT5H SWAP70 SYAP1 SYNJ2 SYPL1 TAB1 TAB2 TACC3 TAF2 TAF7 TAGLN2 TARBP2 TBC1D10B TBC1D2B TBCB TBCEL TBK1 TBPL1 TCOF1 TDP2 TDRD7 TECR TELO2 TES TFCP2 TFDP1 THOC7 TIMM29 TK1 TLN1 TM9SF2 TMCO1 TMED10 TMEM126A TMEM165 TMEM70 TMEM97 TMOD1 TNIP1 TNPO3 TNRC6A TNRC6B TOLLIP TOM1 TOM1L2 TOMM20 TOMM22 TOP1 TOP2B TPI1 TRAF2 TRAFD1 TRIM25 TRIM9 TRIP12 TRIP13 TRIP4 TRIP6 TRMT112 TRMT61A TSG101 TTC27 TTC4 TTK TUBB4A TUBG2 TUBGCP2 TXLNA TXLNG TXN TXNDC9 TXNL1 UBAC1 UBAP1 UBE2L3 UBE2M UBE2Q1 UBE2V1 UBE3C UBE3D UBP1 UBTF UBXN1 UCHL5 UCK2 UFD1 UNC45A UNK UQCR10 UQCRC1 UQCRFS1 UQCRH UQCRQ USP10 USP11 USP15 USP19 USP24 USP47 USP5 USP9X UTP14A UTP18 UTP20 UTP6 VAT1 VBP1 VCL VIPAS39 VPS16 VPS25 VPS33B VPS36 VPS45 VPS4A VTA1 WARS1 WASF2 WASHC2A WASHC4 WASL WDR11 WDR12 WDR18 WDR45 WDR75 WIPI1 XAB2 XIAP YARS1 YBX1 YBX3 YTHDF1 YTHDF2 YTHDF3 ZC3H11A ZC3H15 ZC3H7A ZC3HAV1 ZCCHC8 ZFAND5 ZFR ZFYVE16 ZKSCAN4 ZNF143 ZNF318 ZNF618 ZPR1 ZRANB2 ZW10 ZYX
Column: 41467_2024_48596_MOESM5_ESM.xlsx-2_G3BP1_Poly_I_C_vs_G3BP1-Gene_name

Genes (13): ATXN2 CSDE1 DDX3X EIF3G EIF3I HDAC6 NUP98 POLR2B PPP2R1A PRRC2C SRSF3 TRIM25 USP10
Column: 41467_2024_48596_MOESM5_ESM.xlsx-2_G3BP1_Poly_I_C_vs_G3BP1-Unnamed_7

Genes (837): ABCF1 ABRACL ACAP1 ACBD5 ACTBL2 ACTR1A ACTR1B ADAR ADCK5 ADD1 ADISSP ADRB2 AGO1 AGO2 AHSA1 AKAP13 AKAP8 AKAP9 ALDH18A1 ALDOA ALG13 ALPK2 AMOTL2 ANG ANKRD17 ANP32E ANXA1 ANXA11 ANXA6 ANXA7 APEX1 APOBEC3C APOBEC3G APOE AQR ARHGEF4 ARID2 ARMC6 ARPC1B ASCC1 ASCC3 ATAD2 ATAD3A ATG3 ATP2A1 ATP5F1A ATP6V1G1 ATXN2 ATXN2L BAG3 BANF1 BAZ1B BAZ2A BCCIP BCLAF1 BICC1 BIRC2 BLM BOD1L1 BRAT1 BUB1 BYSL C1QA C2CD3 CACNA1G CALM1 CALM2 CALML5 CALR CAMSAP1 CAP1 CAPRIN1 CAPZA2 CAPZB CARF CARHSP1 CASC3 CBFB CBS CBX1 CBX3 CCAR1 CCDC124 CCDC85C CCDC9 CCDC9B CCL21 CCN1 CCT3 CCT6A CD24 CDC20 CDC37 CDC5L CDC73 CDK1 CDK11B CDK19 CDV3 CELF1 CELF2 CELF3 CENPB CENPF CEP78 CFL1 CHAF1A CHCHD3 CHML CHORDC1 CIP2A CIRBP CIT CLIC4 CLNS1A CLPP CNBP CNN3 CNOT1 CNOT12 COL1A1 CORO1B CPEB1 CPEB4 CPSF3 CPSF6 CPSF7 CRKL CROCC CRYAB CRYBG1 CSDE1 CSE1L CSTB CSTF1 CTDSP1 CTDSP2 CTNNA2 CTNND1 CTTNBP2NL CWC22 DAZAP1 DAZAP2 DBP DCD DCP1A DCP1B DCTN1 DDX1 DDX11 DDX19A DDX21 DDX31 DDX3X DDX3Y DDX47 DDX50 DDX6 DGCR8 DHX30 DHX33 DHX36 DHX57 DHX9 DIDO1 DIS3L2 DKC1 DNAJA1 DNAJC8 DOCK4 DPYSL2 DPYSL3 DROSHA DSP DST DSTN DTL DTX3L DUSP12 DUSP26 DUSP3 DYNLL1 DYNLL2 DYRK2 DZIP1 DZIP3 EDC3 EDC4 EEF2 EIF1 EIF2A EIF2AK1 EIF2AK2 EIF2B1 EIF2S2 EIF3A EIF3B EIF3C EIF3D EIF3E EIF3F EIF3G EIF3H EIF3I EIF3J EIF3K EIF3L EIF3M EIF4A1 EIF4A2 EIF4A3 EIF4B EIF4E EIF4E3 EIF4ENIF1 EIF4G1 EIF4G2 EIF4G3 EIF4H EIF5 EIF5A ELAVL1 ELAVL2 ELAVL3 ELAVL4 ENC1 ENDOV ENPP3 ENTPD1 EP300 EP400 EPPK1 EPRS1 ERP44 ETF1 EWSR1 FABP5 FAM120A FAM120C FAM168A FAM168B FASTK FBL FBRSL1 FGF10 FGF23 FHL1 FKBP1A FLNB FMR1 FNDC3B FSCN1 FTSJ3 FUBP1 FUBP3 FUS FXR1 FXR2 FYRD1 FZD2 FZD8 G3BP1 G3BP2 GABARAPL2 GAK GCA GEMIN5 GFPT1 GIGYF1 GIGYF2 GIPC1 GLE1 GLO1 GLRX3 GLUD1 GNB2 GNG12 GOLGA2 GPAT3 GPER1 GPR101 GRB2 GRK6 GRSF1 GSPT1 GTF2I GTF3C1 GTF3C4 H1-0 H1-10 H2AZ2 HABP4 HAVCR2 HDAC6 HDHD5 HDLBP HELZ HELZ2 HERC2 HMGA1 HMGB3 HMGN1 HNRNPA0 HNRNPA1 HNRNPA2B1 HNRNPA3 HNRNPAB HNRNPC HNRNPD HNRNPDL HNRNPF HNRNPH1 HNRNPH2 HNRNPH3 HNRNPK HNRNPR HNRNPUL1 HPGDS HSP90AA1 HSPA4 HSPA5 HSPA9 HSPB1 HSPD1 IBTK ICA1L ICE1 IFIH1 IGF2BP1 IGF2BP2 IGF2BP3 IK ILF3 INSR IPO7 IPPK ITGB1 KANK2 KARS1 KAT6A KDM2A KDM3B KEAP1 KHDRBS1 KHDRBS3 KHSRP KIF13B KIF18A KIF1B KIF1C KIF20B KIF23 KIF7 KPNA1 KPNA2 KPNA3 KPNA6 KPNB1 LANCL1 LARP1 LARP1B LARP4 LARP4B LARP6 LASP1 LBR LEMD3 LIF LIG3 LIM2 LIN28A LIN28B LMNA LMTK3 LPP LSM1 LSM12 LSM14A LSM14B LSM2 LSM3 LUC7L LUZP1 MACF1 MAGEA4 MAGED1 MAGED2 MAGOHB MAP1B MAP4 MAP4K4 MAPK1IP1L MAPRE1 MAPRE2 MARS1 MBNL1 MBNL2 MCM4 MCM5 MCM7 MCRIP1 MCRIP2 MDC1 MED12 MED26 MED6 METAP1 METAP2 MEX3A MEX3B MEX3C MEX3D MFAP1 MGA MIA3 MKI67 MKRN2 MOV10 MPG MRPL15 MSH6 MSI1 MSI2 MTCL3 MTHFD1 MTOR MYCBP MYO6 NCOA3 NDEL1 NELFE NEXN NFX1 NIFK NKRF NOL9 NOLC1 NOP56 NOP58 NOSIP NOVA2 NPBWR1 NPM1 NRG2 NSUN2 NTMT1 NTN1 NUDC NUDT21 NUDT5 NUFIP2 NUP153 NUP205 NUP98 NYX OAS2 OASL OGG1 OGT OR8B8 OSBPL9 OTUD4 P2RX2 P4HB PABPC1 PABPC4 PAK4 PAK5 PALLD PARG PARK7 PARN PARP12 PARP14 PARP15 PARP4 PATL1 PAWR PAX1 PBRM1 PCBP1 PCBP2 PCNA PDAP1 PDCD6IP PDE4A PDIA3 PDLIM1 PDLIM4 PDLIM5 PDS5B PEF1 PEG10 PELO PEPD PEX11B PFDN4 PFN1 PFN2 PGAM2 PGAM5 PGM5 PGP PHF5A PHLDB2 PHYH PIK3C2A PIN1 PIWIL2 PIWIL4 PJA2 PKP1 PKP2 PKP3 PLA2R1 PLAUR PLRG1 PLXNA1 PMPCB PNPT1 POC1B POLR2B POM121 POU4F1 PPHLN1 PPM1F PPM1L PPME1 PPP1R10 PPP1R12A PPP1R18 PPP1R8 PPP2R1A PPP2R1B PPP2R2B PPP2R2C PPRC1 PQBP1 PRAG1 PRDX1 PRDX6 PRKACG PRKDC PRKRA PRMT1 PRMT5 PRPF18 PRPF3 PRPF31 PRPF4 PRRC2A PRRC2B PRRC2C PSMD2 PSPC1 PTBP1 PTBP3 PTCRA PTGES3 PTGIR PTK6 PTPA PTPN13 PUM1 PUM2 PURA PURB PWP1 PXDNL PYCR1 QKI QTRT2 R3HDM1 R3HDM2 RAB10 RAB1A RAB35 RACGAP1 RACK1 RAD21 RALB RAN RANBP1 RAPGEF6 RBBP4 RBFOX1 RBFOX2 RBM12B RBM14 RBM15 RBM17 RBM25 RBM26 RBM3 RBM38 RBM4 RBM42 RBM47 RBM4B RBMS1 RBMS2 RBMS3 RBMX RC3H1 RC3H2 RCC1 RCC2 RECQL RELN RFC3 RFC4 RGPD3 RIF1 RIGI RNASEL RNF214 RNF25 RNF4 RNH1 RO60 RPA1 RPL36AL RPRD2 RPS11 RPS19 RPS2 RPS24 RPS3 RPS3A RPS6 RPS6KA3 RPS6KB1 RPS6KB2 RPS9 RPTOR RRBP1 RSL1D1 RTCB RTN4RL1 RTRAF S100A7A S100A9 SACK1H SAFB2 SAMD4A SAMD4B SCAPER SCD SCGB1D1 SEC16A SEC24C SEC61B SECISBP2 SERBP1 SETD2 SETX SF1 SFN SIK2 SIPA1L1 SLBP SLC39A7 SMAD6 SMAP2 SMARCA1 SMARCD2 SMC4 SMG1 SMG5 SMG6 SMN1 SMN2 SMU1 SMYD5 SND1 SNRPC SNRPF SNTB2 SORBS1 SOX3 SPAG5 SPART SPATS2 SPATS2L SPECC1L SRI SRP14 SRP68 SRP72 SRP9 SRRM2 SRRT SRSF1 SRSF2 SRSF3 SRSF4 SRSF5 SRSF7 SRSF9 SST STAT1 STAU1 STAU2 STIM2 STIP1 STK11IP STOML2 STRAP SUGP2 SUN1 SURF6 SYCP3 SYNCRIP TACC2 TACC3 TAF15 TAGLN3 TARDBP TAS2R39 TBC1D23 TBL2 TCAP TCEA1 TCP1 TDRD3 TDRD7 TFIP11 THOC2 THRA THRAP3 TIA1 TIAL1 TLK2 TMOD3 TNKS TNPO1 TNPO2 TNRC6A TNRC6B TNRC6C TOE1 TOMM34 TONSL TOP1 TOP3B TOR4A TP53BP1 TPM1 TPM2 TPR TRA2B TRAF2 TRIM21 TRIM25 TRIM56 TRIM71 TRIP6 TRPC7 TRPM3 TRRAP TSC2 TSLIG3A TSLIG3C TSPYL5 TUBA1C TUBA3C TUBA4A TUBB3 TUBB8 TUFM TUT4 TUT7 TXK TXN TXNDC17 TYW1 U2AF1 U2AF2 U2SURP UBA1 UBAP2 UBAP2L UBE2M UBL5 UBQLN2 UPF1 UPF2 UPF3B UQCRH USP10 USP11 USP3 USP42 USP5 UTP18 VASP VBP1 VCP VEGFB WAPL WBP2 WDHD1 WDR47 WDR62 XPO1 XRN1 XRN2 YARS1 YBX1 YBX3 YES1 YLPM1 YTHDC2 YTHDF1 YTHDF2 YTHDF3 YWHAB YWHAH YWHAQ ZAP70 ZBP1 ZC3H11A ZC3H14 ZC3H7A ZC3H7B ZC3HAV1 ZCCHC14 ZCCHC17 ZCCHC2 ZCCHC3 ZFP36 ZNF24 ZNF316 ZNF609 ZNF638 ZNFX1 ZP2
Column: 41467_2024_48596_MOESM5_ESM.xlsx-3_SG_proteins-Gene_Name_Marmor-Kollet_et_al_2020

Genes (36): ATXN2 ATXN2L CAPRIN1 CBX1 CSDE1 DDX19A DDX3X EIF3D EIF3E EIF3G EIF3I FMR1 G3BP1 G3BP2 HDAC6 HNRNPA2B1 KPNB1 MACF1 NUFIP2 NUP98 NXF1 POLR2B PPP1R10 PPP2R1A PRRC2C RAB1A SRSF3 TAF15 TIA1 TIAL1 TRIM25 TRIM56 UBAP2 UBAP2L UPF1 USP10
Column: 41467_2024_48596_MOESM5_ESM.xlsx-4_SG_core_proteins-Gene_Name_Yang_et_al_2020

Genes (1176): AAAS AAMDC AARS1 AASDHPPT ABCD3 ABCE1 ABHD14B ABI1 ABLIM1 ACIN1 ACSL4 ACTC1 ACTN1 ACTN4 ACTR10 ACTR1A ACTR1B ACTR2 ADAR ADISSP AFDN AFTPH AGO2 AHCYL1 AHNAK AIF1L AK6 AKAP12 AKAP8L ALDH1A2 ALDH2 ALDOA ALG1 ALG6 ALKBH5 ALMS1 ALYREF AMOT AMPD2 ANAPC1 ANAPC4 ANK3 ANKHD1 ANKLE2 ANKRD17 ANKS1A ANLN ANXA2 ANXA5 APEX1 APRT ARFGAP2 ARFIP2 ARHGAP11A ARHGAP17 ARHGAP21 ARHGAP35 ARHGDIA ARHGEF10 ARHGEF2 ARID3A ARIH1 ARL2 ARL3 ARPC2 ARPIN ASCC1 ASCC2 ASCC3 ATAD3A ATE1 ATG2B ATG4C ATP5MK ATP5PB ATP5PO ATP6V1A ATP6V1B2 ATP6V1H AURKB BAIAP2 BANF1 BCAS3 BCCIP BCLAF1 BMS1 BRAT1 BRD4 BRIX1 BTF3 BTF3L4 BUD31 BYSL BZW2 C17orf75 C1QBP C1orf198 C1orf52 C8orf33 C9orf78 CA2 CALCOCO2 CALD1 CALM3 CAMK2D CAPZA1 CAPZA2 CAPZB CARM1 CASC3 CASK CASP3 CAST CBL CBX3 CBX5 CCAR2 CCDC25 CCNT1 CD2AP CDC123 CDC16 CDC20 CDC27 CDC37 CDC42EP1 CDC5L CDK11A CDS2 CDV3 CEP43 CEP55 CFAP298 CFL2 CGN CHCHD3 CHCHD4 CHD1L CHD4 CHD8 CHEK1 CHTF18 CHTOP CKAP4 CLASP1 CLIC1 CLPTM1 CLPX CMAS CNBP CNOT12 COPRS COPS2 COPS3 COPS4 COPS6 COPS8 CORO1C CPNE1 CPSF6 CPVL CRACD CRK CRKL CRTC1 CSNK1E CSRP2 CSTB CTNNBL1 CTPS2 CTTN CTTNBP2NL CUEDC2 CWF19L2 CYB5B CYCS CYFIP1 CYLD CYRIB CZIB DACH1 DBN1 DCAF7 DCD DCTN1 DCTN2 DCTN3 DCTN4 DCUN1D5 DDHD1 DDX17 DDX18 DDX21 DDX27 DDX41 DDX42 DDX47 DDX49 DDX5 DDX50 DDX56 DFFA DHCR24 DHRS7B DHX15 DHX29 DHX30 DHX35 DHX38 DHX9 DIABLO DIAPH3 DICER1 DIDO1 DIMT1 DIP2A DKC1 DLAT DLD DLG1 DLST DNAAF5 DNAJB6 DNAJC13 DNAJC9 DNMBP DOCK7 DPH2 DPY30 DPYSL2 DPYSL3 DPYSL4 DPYSL5 DR1 DRG2 DSG1 DSP DSTN DUSP3 DUT DVL1 DYNC1H1 DYNC1LI1 DYNLT1 EBNA1BP2 ECHDC1 EDF1 EEF1A2 EEF1E1 EFHD1 EFHD2 EFTUD2 EHBP1 EHD1 EIF2AK2 EIF2B2 EIF2B5 EIF2S2 EIF4A3 EIF4B EIF4G2 EIF4G3 EIF5B EIF6 ELAC2 ELOB ELOC ELP5 EMC1 EMD ENO1 ENSA ENTR1 EPB41 EPB41L3 EPRS1 EPS15 EPS15L1 EPS8 ERCC6L ERGIC1 ERGIC2 ERH ERLIN2 ESF1 ESYT1 EWSR1 EXOC2 EXOC4 EXOSC2 EXOSC4 EXOSC5 EYA3 FAF1 FAM107B FAM120B FAM133B FASN FASTKD4 FBL FBXO30 FEN1 FHL1 FHL3 FKBP15 FLII FLNA FLNB FLNC FMR1 FNBP1L FTO FTSJ3 FUBP3 FUOM FUS G3BP1 GABPA GAPDH GATAD2A GCFC2 GCN1 GEMIN4 GGA1 GGA3 GLMN GMPPB GNAI3 GNB1L GNE GNL2 GNL3 GOLGA4 GOLPH3L GPALPP1 GPATCH4 GPHN GPN3 GRSF1 GSK3B GSN GSTM3 GTF2A2 GTF2F1 GTF2F2 GTF2I GTF3C3 GTPBP4 H1-10 H1-4 H2AC14 H2AZ2 H2BC14 H3-7 H4C1 HADHB HAT1 HAUS1 HAUS5 HAUS7 HAX1 HDAC1 HDAC6 HDGFL2 HDHD5 HEXIM1 HGH1 HGS HINT1 HIP1 HM13 HMMR HNRNPA0 HNRNPA2B1 HNRNPA3 HNRNPC HNRNPDL HNRNPL HNRNPM HNRNPR HNRNPU HNRNPUL1 HNRNPUL2 HPF1 HS1BP3 HSD17B11 HSD17B4 HSP90B1 HSPA4L HSPBP1 HSPE1 HUWE1 HYPK IDH2 IDH3A IFT27 IGF2BP2 IKBKG ILF2 ILF3 IMMT IMP3 INPP5F INTS14 INTS3 IP6K1 IPO5 IQGAP1 IRAK1 IRF2BP2 IRS4 ITSN2 JMJD1C JMY JPT1 JPT2 JUP KATNA1 KATNAL1 KATNB1 KCTD5 KDM3B KEAP1 KHDRBS1 KIAA1671 KIF1B KIF21A KIF21B KIF23 KIF2A KIFBP KPNA2 KPNA3 KPNA6 KPRP KRR1 L2HGDH LANCL2 LARP1B LAS1L LASP1 LDHA LDHB LEMD3 LENG9 LIG1 LIMA1 LIMCH1 LMNA LMNB1 LMO7 LRBA LRCH2 LRCH3 LRRC59 LRRFIP2 LSM4 LSM8 LTV1 LUC7L2 LUC7L3 LUZP1 LYAR LYPLA2 LYPLAL1 LZIC MACF1 MACROH2A1 MACROH2A2 MAD2L1 MAGED1 MAGED2 MAP1B MAP3K7 MAP4 MAPK9 MARCKSL1 MASTL MAT2A MATR3 MAZ MCCC1 MCCC2 MCRIP2 MCTS1 MDC1 MDH2 MDN1 MED1 MEF2D METAP2 MFAP1 MGST3 MICALL1 MICOS13 MID1 MIF MIOS MIS18A MOB2 MOB3A MOV10 MPC2 MPHOSPH10 MPRIP MRE11 MRI1 MRPL11 MRPL14 MRPL19 MRPL21 MRPL23 MRPL37 MRPL38 MRPL58 MRPS10 MRPS16 MRPS18B MRPS22 MRPS26 MRPS28 MRPS31 MRPS34 MRPS35 MRPS5 MRPS7 MSANTD2 MSN MT-CO2 MTA2 MTCH1 MTMR9 MTPN MTREX MXRA7 MYBBP1A MYH10 MYH14 MYH9 MYL12A MYL6 MYL6B MYO18A MYO1B MYO1C MYO1D MYO5A MYO6 N4BP1 NAA35 NAA50 NACC1 NAMPT NANP NAP1L1 NAT10 NCBP1 NCKAP1 NCSTN NDC1 NDUFA8 NDUFB10 NEBL NEDD8 NELFB NELFCD NELFE NEXN NFATC1 NFATC3 NFKB1 NFKBIE NHERF1 NHP2 NIFK NIP7 NKRF NOAZFP NOB1 NOC2L NOC3L NOC4L NOL11 NOL6 NOL9 NOLC1 NOMO3 NOP14 NOP16 NOP2 NOP56 NOP58 NOP9 NOSIP NPLOC4 NPM3 NR2C1 NRBF2 NT5C2 NTMT1 NUCLEOLIN NUDCD2 NUDT2 NUMA1 NUMBL NUP153 NUP188 NUP62 NUP88 NXN OAT OGT OIP5 ORC2 ORC5 OSBPL9 OTUB1 P4HB PABPC1 PABPC4 PACSIN2 PAF1 PAIP1 PALD1 PALM2AKAP2 PALS1 PAPOLA PARK7 PARP1 PATJ PAWR PAXBP1 PBK PC PCBP2 PCM1 PCMT1 PDAP1 PDCD11 PDCD2 PDCD2L PDCD5 PDCD6 PDIA6 PDLIM1 PDLIM3 PDRG1 PDS5B PDZD11 PEA15 PEBP1 PES1 PFAS PFKL PFKP PFN1 PGAM5 PGK1 PGM3 PHACTR4 PHAF1 PHB1 PHB2 PHF6 PI4KA PICALM PIH1D1 PIK3AP1 PIK3C2A PIK3R4 PIP PIP4K2A PJA2 PLEC PLRG1 PNN POLD1 POLDIP3 POLE POLR2A POLR2C POLR2H POLR2M POLR3C PPAT PPIA PPIB PPIG PPIL1 PPIP5K2 PPM1F PPP1CA PPP1CB PPP1R10 PPP1R12A PPP1R12B PPP1R13B PPP1R18 PPP1R8 PPP1R9A PPP1R9B PPP2R1A PPP3CA PPP4R1 PPP4R2 PPP5C PPP6R2 PPP6R3 PRCC PRDX5 PRDX6 PREB PRKAA2 PRKCD PRPF19 PRPF38A PRPF6 PRPF8 PRPSAP1 PRRC2A PSIP1 PSMA1 PSMB6 PSMC1 PSMC2 PSMD11 PSMD14 PSMD4 PSMD8 PSME3IP1 PSMG1 PSPC1 PTBP1 PTCD3 PTDSS1 PTGES3 PTK2 PTMA PTRH2 PUM1 PWP2 PYCR1 PYM1 QSOX2 RAB10 RAB11FIP5 RAB13 RAB14 RAB18 RAB1B RAB3GAP1 RAB3GAP2 RAB5C RACK1 RAE1 RAI14 RALY RANGAP1 RAP1B RBBP6 RBM14 RBM15 RBM22 RBM25 RBM26 RBM28 RBM33 RBM39 RBM4 RBM8A RBMX RBX1 RC3H2 RCC2 RCL1 RCN1 REPS1 RFC5 RHOG RIC8A RIF1 RIMOC1 RIOK1 RLIG1 RNASEH2C RNF114 RNF138 RNGTT RNPS1 RO60 ROCK2 RP9 RPAP2 RPAP3 RPL10 RPL10A RPL11 RPL12 RPL13 RPL13A RPL14 RPL15 RPL17 RPL18 RPL18A RPL19 RPL21 RPL22L1 RPL23 RPL23A RPL24 RPL26 RPL27 RPL27A RPL28 RPL29 RPL3 RPL30 RPL31 RPL32 RPL34 RPL35 RPL35A RPL36 RPL37A RPL38 RPL4 RPL6 RPL7 RPL7A RPL7L1 RPL8 RPL9 RPLP0 RPLP2 RPP30 RPRD1B RPS10 RPS11 RPS13 RPS14 RPS15 RPS15A RPS16 RPS18 RPS19 RPS2 RPS20 RPS23 RPS24 RPS25 RPS26 RPS27 RPS28 RPS29 RPS3A RPS4X RPS5 RPS6 RPS6KC1 RPS7 RPS8 RPS9 RPTOR RRBP1 RRP12 RRP1B RRP9 RRS1 RSL1D1 RTCA S100A11 SACM1L SAFB SAP18 SAP30BP SART1 SCAF4 SCD SCYL3 SDAD1 SEC11A SEC22B SEC23IP SEC24B SEC31A SEC61B SEC63 SEH1L SEPTIN8 SET SETD7 SF3A1 SF3A2 SF3B2 SF3B6 SFPQ SFXN2 SH3BGRL2 SH3D19 SH3PXD2B SH3RF1 SHTN1 SIPA1L1 SIPA1L3 SIRT1 SIRT2 SLAIN2 SLC25A17 SLC2A1 SLC4A1AP SLC4A7 SLC7A5 SLC7A6OS SLIRP SLK SMAP1 SMAP2 SMARCA4 SMARCA5 SMC1A SMC2 SMC3 SMC4 SMCHD1 SMCR8 SMG5 SMG7 SMPD4 SNAP23 SNCA SNRK SNRNP40 SNRNP70 SNRPC SNRPD3 SNRPE SNRPG SNRPN SNTB2 SNU13 SNX1 SNX18 SNX24 SNX3 SNX4 SNX5 SON SORBS3 SPAG9 SPC24 SPCS2 SPDL1 SPECC1 SPECC1L SPNS1 SPTAN1 SPTBN1 SPTBN2 SQSTM1 SRGAP2 SRP19 SRPK1 SRPK2 SRPRA SRRM2 SRRT SRSF1 SRSF2 SRSF3 SRSF5 SRSF6 SRSF7 SRSF9 SSBP1 SSRP1 STAG2 STAM STAM2 STAU1 STIM1 STK10 STK3 STMN1 STRBP STRN STRN3 STRN4 STT3B STX18 SUB1 SUCLG1 SUGP1 SUMO1 SUPT16H SUPT6H SURF6 SVIL SWAP70 SYAP1 SYPL1 TAB2 TACC3 TAGLN2 TANC1 TANGO6 TBC1D2B TBCB TBCEL TBK1 TBL2 TCF25 TCHP TCOF1 TDP2 TDRD7 TELO2 TERF2IP TFCP2 TFDP1 TFG TFIP11 THOC7 THRAP3 THUMPD3 TIMM44 TJP2 TLE3 TLN1 TM9SF2 TM9SF3 TMCO1 TMED1 TMED10 TMEM126A TMEM263 TMEM97 TMOD1 TMOD2 TMOD3 TNIP1 TNRC6A TOM1L1 TOMM40L TOP1 TOP2A TOP2B TOR1AIP1 TOR1AIP2 TOX4 TP53BP1 TP53BP2 TPI1 TPM1 TPM3 TPM4 TPRN TPX2 TRA2B TRAF2 TRAFD1 TRAP1 TRAPPC5 TRIM27 TRIP4 TRMT112 TRMT6 TRMT61A TSLIG3A TTC1 TTC27 TTF2 TUBB3 TUBB6 TUBB8 TUBG2 TWF1 TXNL1 U2AF2 UACA UBA5 UBAC1 UBAP1 UBE2I UBE2J1 UBE2M UBE2O UBE2V1 UBE3C UBE3D UBP1 UBTF UBXN4 UBXN7 UCK2 UFD1 UNK UPF2 UPF3B UPRT UQCRFS1 UQCRQ USO1 USP11 USP15 USP19 USP47 UTP14A UTP18 UTP3 UTP6 UTRN VCP VCPIP1 VDAC1 VIM VIPAS39 VPS16 VPS36 VPS45 VPS50 VRK2 VTA1 WASF2 WASHC4 WBP11 WDHD1 WDR1 WDR11 WDR12 WDR18 WDR3 WDR36 WDR44 WDR45 WDR5 WDR6 WDR77 WIPI2 WNK1 WRAP53 WRNIP1 WWOX XPOT XRCC5 XRCC6 XRN1 XRN2 YBX1 YBX3 YKT6 YLPM1 YTHDF2 YWHAB YWHAG ZBTB21 ZC3H11A ZC3H14 ZC3H4 ZC3HAV1 ZC3HC1 ZCCHC3 ZCCHC8 ZFAND5 ZFYVE16 ZHX3 ZMPSTE24 ZNF143 ZNF207 ZNF24 ZNF318 ZNF326 ZNF428 ZNG1A ZPR1 ZRANB2
Column: 41467_2024_48596_MOESM5_ESM.xlsx-5_25_WT_Poly_IC_Vs_25_WT-Gene_name

Genes (1056): AAAS AAGAB AAK1 AAR2 AARS1 AARS2 ABCD3 ABCE1 ABCF3 ABL2 ACACA ACADM ACBD3 ACIN1 ACSL3 ACTC1 ACTN1 ACTN4 ACTR10 ACTR1A ACTR1B ACTR3 ADD1 ADD3 ADISSP ADNP AFDN AFG3L2 AGFG1 AGO2 AGPS AGTPBP1 AHCTF1 AHCY AHNAK AIF1L AKAP1 AKAP12 AKT1S1 ALDH18A1 ALDH7A1 ALDH9A1 ALG1 ALG13 ALKBH5 AMOT ANK2 ANKRD17 ANKRD28 ANKS1A ANP32E ANXA5 AP1M1 AP2M1 AP3B1 AP3D1 AP3M1 APBB1 APEX1 AQR ARFGAP3 ARHGAP1 ARHGAP11A ARHGAP35 ARHGDIA ARID3B ARIH2 ARL2 ARL3 ARPC1B ARPC3 ARPC4 ASCC2 ASCC3 ASDURF ATG4C ATP5MK ATP5PD ATXN10 ATXN2 AURKB BABAM1 BAG3 BAIAP2 BANF1 BAZ1B BCAS3 BCLAF1 BCR BMS1 BOP1 BPNT1 BRIX1 BSDC1 BTF3L4 BUD31 BZW1 BZW2 C1orf198 CALCOCO2 CALM3 CALU CAMK2D CAMSAP1 CAMSAP2 CAPZA1 CAPZA2 CAPZB CARM1 CBL CBR1 CBX3 CBX5 CC2D1A CCDC50 CCDC6 CCDC85C CCNB1 CCNT1 CD2AP CDC23 CDC37 CDC45 CDIPT CDK4 CDK5 CDK9 CDV3 CEP170 CEP41 CEP43 CEP44 CEP55 CEP85 CEP97 CFDP1 CFL2 CGN CHAMP1 CHD1L CHTOP CIAO1 CIP2A CISD1 CKAP2 CKB CLASP1 CLASP2 CLINT1 CLPTM1 CLPX CLUH CMAS CNOT10 CNOT11 COMMD8 COPG1 COPZ1 CORO1C CORO7 COX7A2 COXFA4 CPVL CRACD CSK CSNK1A1 CSNK2A2 CSTF2 CTIF CTR9 CTTN CTTNBP2NL CYB5B CYCS CYFIP1 CYLD CZIB DAD1 DAP3 DBN1 DBNL DCAF7 DCD DCP1A DCTN2 DCTN3 DCTN4 DCTPP1 DDOST DDX1 DDX18 DDX21 DDX27 DDX39B DDX41 DDX42 DDX47 DDX49 DENND4C DENR DHCR7 DHX16 DHX29 DHX36 DHX37 DHX40 DHX57 DIABLO DIAPH1 DIAPH3 DICER1 DIMT1 DKC1 DLD DLGAP5 DLST DNAAF10 DNAJA3 DNAJB1 DNAJB6 DNAJC11 DNAJC2 DNAJC7 DNAJC8 DNAJC9 DNM1L DNM2 DNMT1 DOCK7 DPY30 DPYSL2 DPYSL4 DPYSL5 DRG2 DSG1 DSTN DUSP12 DUSP9 DVL1 DVL2 DVL3 DYNC1LI1 DYNC1LI2 E2F4 EARS2 EBNA1BP2 EBP ECPAS EDC4 EFHD1 EFHD2 EFL1 EHBP1 EIF2AK2 EIF2B3 EIF2B4 EIF3H EIF3K EIF3L EIF3M EIF4A3 EIF4E2 EIF4G3 EIF5A ELAC2 ELAVL1 ELP3 EMC1 EMC2 EMD EML4 ENAH EPB41L3 EPS15 EPS15L1 ERBIN ERC1 ERCC2 ERCC6L ERGIC1 ERH ERLIN2 ESYT2 EXOC4 EXOSC2 EXOSC3 EXOSC5 EXOSC6 EZR FAM133B FAM91A1 FANCI FASTKD4 FBL FIP1L1 FKBP8 FLAD1 FLII FLNB FLYWCH2 FMR1 FNBP1 FNDC3A FTSJ3 FUBP1 FUBP3 FUOM G3BP1 GAK GANAB GCFC2 GCN1 GEMIN4 GEMIN5 GFM1 GGA3 GIGYF2 GLMN GLUL GMPPA GNB1L GNL2 GOLGA5 GOPC GPALPP1 GPKOW GPN1 GPS1 GRK2 GSK3A GSN GSTCD GSTM3 GSTO1 GTF2E2 GTF3C1 GTF3C3 GTF3C4 GTF3C5 GTPBP1 GTPBP4 H1-0 H1-4 H2AC14 H2AZ2 H2BC14 H3-7 H4C1 HABP4 HACD3 HACL2 HADHA HADHB HAT1 HAUS6 HCFC1 HDAC2 HEATR1 HEATR3 HECTD1 HGS HINT1 HIP1 HLCS HMMR HNRNPAB HNRNPH2 HNRNPH3 HNRNPLL HNRNPUL1 HP1BP3 HPF1 HS1BP3 HSPA14 HSPA4 HSPE1 HTATSF1 HUWE1 IBTK IDH1 IDH2 IDH3B IFT27 IFT74 IGF2BP2 IGF2BP3 ILK ILKAP IMP3 IPO11 IPO4 IPO5 IPO7 IPO8 IPO9 IRAK1 ITPA JPT1 JPT2 JUP KARS1 KATNA1 KATNB1 KCTD12 KDM1A KDM3B KHDRBS1 KHNYN KIAA1143 KIAA1671 KIF11 KIF21A KIF21B KIF23 KIF2A KIF2C KIF5B KLC1 KPNA1 KPNA4 KPNA6 KRI1 KRR1 LARP4B LDHA LDHB LEMD3 LENG9 LIMA1 LIMCH1 LIN28B LLGL1 LMNA LMNB1 LMO7 LPCAT1 LPP LRRC40 LRRC47 LRRFIP2 LRWD1 LSG1 LSM1 LSM14B LSM2 LSM3 LUC7L2 LUC7L3 LUZP1 LYAR MACROH2A1 MACROH2A2 MAD2L1 MAGT1 MAIP1 MAP1B MAP1S MAP2K2 MAP3K20 MAP3K7 MAP4 MAP4K4 MAP7D2 MCM4 MCM5 MDC1 MDH2 MDN1 MEPCE METAP2 METTL3 MEX3A MICALL1 MKI67 MLX MOB4 MOGS MOV10 MPG MPHOSPH10 MPRIP MPST MRPL11 MRPL14 MRPL19 MRPL21 MRPL23 MRPL37 MRPL38 MRPS10 MRPS16 MRPS17 MRPS21 MRPS23 MRPS25 MRPS27 MRPS28 MRPS7 MRTFB MSANTD2 MSI2 MTA1 MTHFD1L MTMR6 MTREX MYH10 MYH14 MYH9 MYL12A MYL6 MYL6B MYO18A MYO1B MYO1C MYO1D MYO1E MYO5A MYO6 MYSM1 NAA10 NAA15 NAA30 NAA35 NAA38 NACC1 NAE1 NARS1 NAT10 NCAPD2 NCAPG NCBP1 NCDN NCKAP1 NCSTN NDUFA9 NDUFB10 NDUFS3 NDUFS8 NDUFV1 NEBL NEDD8 NEFM NEK4 NEK9 NELFA NELFE NEXN NFATC3 NHP2 NIBAN2 NIFK NIP7 NMD3 NNT NOC2L NOC4L NOL6 NOL9 NOLC1 NOMO3 NOP16 NOP2 NOP56 NOP58 NPEPPS NPM3 NRBP1 NSDHL NTMT1 NTPCR NUBP2 NUCKS1 NUDC NUDCD3 NUDT2 NUDT21 NUFIP2 NUMA1 NUP107 NUP153 NUP155 NUP188 NUP214 NUP37 NUP50 NUP85 NUP98 NXF1 OAT OGA OIP5 ORC3 ORC5 OSBPL11 OSBPL8 OTUD4 OXSR1 P4HB PABPN1 PAIP1 PAK2 PAK4 PALLD PALS1 PAPOLA PARG PARK7 PARP1 PATJ PAWR PCCA PCCB PDAP1 PDCD10 PDCD11 PDCD2L PDCD5 PDCD6 PDCD6IP PDCL3 PDIA3 PDIA6 PDS5B PDXDC1 PELO PES1 PEX14 PEX5 PFAS PFDN1 PFDN5 PFDN6 PFKL PFKM PFKP PGAM5 PGRMC2 PHACTR4 PHAX PHB1 PHB2 PHKA1 PHKG2 PI4KB PIH1D1 PIK3C2A PIK3C2B PIP PKN2 PLEC PLEKHA5 PLIN3 PLK1 PLOD2 PLRG1 PMPCB PNN PNP POLA2 POLD3 POLDIP3 POLR1C POLR2A POLR2C POLR2H POLR2M POP1 PPIB PPID PPIE PPIG PPM1F PPP1CB PPP1R10 PPP1R12A PPP1R12B PPP1R18 PPP1R9A PPP2R5D PPP4C PPP4R3A PPP6C PPP6R1 PPP6R2 PPP6R3 PRCC PRDX3 PRIM2 PRKAG1 PRKAR2A PRKCI PRKD1 PRKDC PRORP PRPF3 PRPF31 PRPF38A PRRC2A PRRC2B PRRC2C PSIP1 PSMA1 PSMA2 PSMB2 PSMB5 PSMD1 PSMD13 PSMD2 PSMD7 PSMD8 PSME3 PSPC1 PTCD3 PTDSS1 PTPN1 PTPN23 PUS7 PWP1 PWP2 PYCR2 PYGL PYM1 QKI R3HCC1L R3HDM1 RAB10 RAB13 RAB14 RAB3GAP1 RAB3GAP2 RABGAP1 RABGAP1L RABL3 RABL6 RAD21 RAI14 RALY RAP1B RAPGEF6 RAPH1 RAVER1 RBM10 RBM12 RBM15 RBM26 RBM27 RBM8A RBMS1 RBMX RC3H1 RCC1 RCL1 RCN1 REPS1 RFC2 RFC3 RFC5 RHOT1 RIC8A RIF1 RIPK2 RNF10 RNF113A RNF135 RNF214 RNPS1 RO60 RP9 RPA1 RPA2 RPA3 RPAP1 RPAP2 RPAP3 RPL14 RPL19 RPL22L1 RPL32 RPL36A RPL7L1 RPL9 RPLP1 RPRD2 RPS13 RPS6KA1 RPS7 RRP9 RRS1 RSL1D1 RUFY1 RUVBL2 S100A11 SAAL1 SAFB SAMD4B SAMM50 SAP18 SARNP SART1 SART3 SCAF4 SCD SCFD1 SCML2 SCYL1 SCYL2 SDHB SEC11A SEC13 SEC23A SEC31A SEC61B SECISBP2 SEPTIN11 SEPTIN2 SEPTIN6 SEPTIN9 SETD7 SF3B6 SFPQ SFXN4 SH3D19 SH3GL1 SH3GL3 SH3PXD2B SH3RF1 SHC1 SIPA1L1 SKA1 SKA3 SLC25A17 SLC25A24 SLC25A4 SLC3A2 SLC4A7 SLK SMAP1 SMAP2 SMARCA4 SMARCA5 SMARCAD1 SMC1A SMCHD1 SMG7 SMG8 SMG9 SMNDC1 SMU1 SNRNP40 SNRPB2 SNRPD3 SNRPE SNTB2 SNU13 SNX2 SNX6 SNX9 SON SORBS1 SORBS3 SPATA2 SPCS2 SPDL1 SPECC1 SPECC1L SPTAN1 SPTBN1 SRM SRP19 SRSF1 SRSF10 SRSF2 SRSF3 SRSF6 SRSF7 SRSF9 SSB SSBP1 SSNA1 SSR1 SSRP1 STAG2 STAM STAMBP STAT3 STK24 STK3 STK38 STRBP STRIP1 STT3B SUB1 SUCLG1 SUGP1 SUMO1 SUPT16H SURF4 SURF6 SVIL SYAP1 SYNCRIP SYNJ1 SYNJ2 SYPL1 TAB1 TAF2 TARS2 TBC1D10B TBC1D4 TBL3 TBPL1 TCF25 TCHP TDP2 TDRD3 TELO2 TERF2IP TES TEX10 TEX264 TFDP1 TFIP11 THOC2 THOC7 THUMPD3 TIMM29 TK1 TM9SF2 TMED10 TMEM263 TMEM33 TMEM70 TMEM97 TMOD1 TMOD2 TMOD3 TMPO TNIK TNIP1 TNPO1 TNPO3 TNRC6B TOE1 TOM1 TOM1L1 TOP1 TOP2A TOP2B TOP3B TOR1AIP1 TOR1AIP2 TOX4 TPD52 TPD52L2 TPM1 TPM3 TPM4 TPR TPX2 TRA2B TRIM27 TRIM33 TRIM9 TRIP12 TRIP13 TRIP4 TRMT11 TRMT112 TSLIG3B TSNAX TSR1 TTC1 TTC28 TTF2 TTK TTLL12 TUBB4A TUBG2 TUBGCP2 TUT4 TUT7 TWF1 TXLNG TXNDC5 U2AF2 UBA1 UBA3 UBAC1 UBAP1 UBAP2 UBAP2L UBE2O UBE2Q1 UBE2V1 UBFD1 UBTF UCK2 UFD1 UMPS UPF1 UQCR10 USP10 USP24 USP28 USP47 UTP18 UTP4 UTP6 VAPB VCP VCPIP1 VDAC1 VPS28 VPS33B VPS4A VRK2 WAPL WASHC2A WASHC5 WDR1 WDR11 WDR12 WDR3 WDR36 WDR41 WDR44 WDR5 WDR54 WDR6 WDR75 WIPI1 XPNPEP1 XPO5 XPOT XRCC5 XRCC6 XRN1 YLPM1 YME1L1 YTHDC2 YTHDF1 YWHAG ZBTB9 ZC3H11A ZC3H14 ZC3HAV1L ZCCHC3 ZCCHC8 ZFYVE16 ZMYM4 ZNF207 ZNF598 ZNF622 ZNRD2 ZRANB2 ZYX
Column: 41467_2024_48596_MOESM5_ESM.xlsx-6_25_WT_Vs_25_ΔPTFG-Gene_name

Genes (134): ABCF1 AGO2 ANKRD17 AP3D1 ARHGAP35 ASCC3 ATG2B ATP1A1 BCLAF1 CAPRIN1 CBL CDK1 COPA COPG1 CPSF6 CSDE1 CTPS1 CYLD DDB1 DDX1 DDX17 DDX19A DDX20 DDX21 DDX39A DDX3X DDX42 DDX46 DDX49 DDX5 DDX6 DHX15 DHX16 DHX29 DHX36 DHX9 DICER1 DNAJB1 DNM1L EFHD2 EFTUD2 EIF2A EIF3C EIF4E2 EIF4G3 G3BP1 G3BP2 GIGYF2 GSN HAT1 HDAC6 HNRNPR HSP90AA1 HSP90AB1 HSPA1B HSPD1 IGF2BP2 ILF3 IPO5 IPO7 IPO9 IRAK1 KHSRP KPNA1 KPNA2 KPNA3 LARP1 LMO7 LRPPRC LRRC59 LRRFIP2 LSM14A MAP4 MATR3 MCCC1 MCM4 MCM5 N4BP1 NAP1L4 NPM1 NUCLEOLIN NUDT21 NUP93 OTUB1 PABPC1 PARP1 PCBP2 PGAM5 PGRMC1 PHB2 PHGDH PPP6R1 PRDX1 PRKDC PRMT1 PRMT5 RACK1 RANBP2 RUVBL1 RUVBL2 SEC16A SF1 SF3B1 SNRNP200 SNW1 SNX5 SSRP1 STAT1 STAU1 STRAP TBC1D15 TNPO1 TNPO3 TP53 TPR TRIM28 TRIM9 TUFM UBA1 USP10 USP14 USP15 USP7 USP9X VDAC2 XIAP XPO1 XRN1 YTHDF1 YTHDF2 ZC3HAV1 ZC3HAV1L ZCCHC3 ZNF598
Column: 41467_2024_48596_MOESM5_ESM.xlsx-7_Antiviral_proteins-Antiviral_proteins

Genes (37): AGO2 ASCC3 CBL CDK1 CSDE1 CYLD DDX21 DDX3X DDX5 DHX29 DHX36 DICER1 EIF4G3 G3BP1 G3BP2 IGF2BP2 IRAK1 KPNA3 LRPPRC MAP4 MCM4 NPM1 NUCLEOLIN OTUB1 PABPC1 RANBP2 STAT1 STAU1 TP53 TRIM9 UBA1 USP10 USP15 USP9X XRN1 ZC3HAV1 ZCCHC3
Column: 41467_2024_48596_MOESM5_ESM.xlsx-7_Antiviral_proteins-Reported_Protein

Genes (31): AGO2 ANKRD17 ARHGAP35 ASCC3 BCLAF1 CBL CYLD DDX21 DDX42 DDX49 DHX29 DICER1 EFHD2 EIF4G3 G3BP1 GSN HAT1 IGF2BP2 IPO5 IRAK1 LMO7 LRRFIP2 MAP4 PARP1 PGAM5 PHB2 SSRP1 XRN1 ZC3HAV1 ZC3HAV1L ZCCHC3
Column: 41467_2024_48596_MOESM5_ESM.xlsx-7_Antiviral_proteins-Unnamed_5

Paper: PMC11096359
